Paper: PMC9939945
Source: Rummagene, which extracts columns of genes from supplementary tables. Genes are given as human symbols even where the study used another organism, and not in the table's order.

Column: dmso-16-469.nxml--Gene_Symbol
Caption: downregulated. The leading 10 upregulated and downregulated circRNAs are shown in Table 1 and **Table 2**  Downregulated circRNAs in Human BAT Vs WATTPT1ABHD12PRKAR2BTHBS1TMSB4XECHDC3CLCC1CANXRAB2AEIF4A2
Genes (10): ABHD12, CANX, TMSB4X, RAB2A, PRKAR2B, EIF4A2, THBS1, ECHDC3, CLCC1, TPT1
